Paper: PMC3272032
Source: Rummagene, which extracts columns of genes from supplementary tables. Genes are given as human symbols even where the study used another organism, and not in the table's order.

Column: 1471-2164-12-617-S5.DOC-0-Gene
Caption: performed using HotStartTaqR Plus Master Mix from QIAGEN. Each reaction was prepared as follows: 12.**5**  Additional file 5Table S4. Validation of identified Alu elements. Primers designed for Alu elements validation  Click here for file
Genes (8): LIMCH1, CYSTM1, OCA2, RORA, SGPL1, FAXC, PRIM2, MYO10
